Gene lists read by software from the paper's tables and supplementary files (Rummagene). Names were converted to human gene symbols, whatever the organism studied; row order is not kept.

Genes (5): ATP6V0A4, CXCR4, GSDMA, GZMB, SFN
Column: jtd-17-09-6461.nxml-Table_2-Gene; jtd-17-09-6461-supplementary.pdf-1-Gene

Paper: PMC12557709
